Gene lists read by software from the paper's tables and supplementary files (Rummagene). Names were converted to human gene symbols, whatever the organism studied; row order is not kept.

Genes (8): C12orf57 C2 C3 C4A C5 C6 C7 C9
Column: SC-017-D5SC08002A-s001.pdf-4-O1

Genes (6): C2 C3 C4A C5 C6 C7
Column: SC-017-D5SC08002A-s001.pdf-7-A

Genes (7): C2 C3 C4A C5 C6 C7 C9
Column: SC-017-D5SC08002A-s001.pdf-7-B

Genes (11): C12orf57 C2 C3 C4A C5 C6 C7 C9 PLAC8 SUPT20H TBL1XR1
Column: SC-017-D5SC08002A-s001.pdf-7-C

Genes (5): CD82 CKLF NUCLEOLIN POLR3F POLR3G
Column: SC-017-D5SC08002A-s001.pdf-9-C24

Paper: PMC12679491
